Gene lists read by software from the paper's tables and supplementary files (Rummagene). Names were converted to human gene symbols, whatever the organism studied; row order is not kept.

Genes (2308): A1BG, A2M, AAK1, AAMDC, AARS1, AARSD1, AASS, ABCA8, ABCB7, ABCB8, ABCD3, ABCE1, ABHD10, ABHD11, ABHD14B, ABHD15, ABHD5, ABI3BP, ACAA1, ACAA2, ACACB, ACAD11, ACAD8, ACAD9, ACADL, ACADM, ACADS, ACADSB, ACADVL, ACAP2, ACAT1, ACAT2, ACBD3, ACE, ACLY, ACO1, ACO2, ACOT1, ACOT13, ACOT2, ACOT9, ACOX1, ACP1, ACP2, ACSF2, ACSL1, ACSL3, ACSL4, ACSS1, ACSS2, ACSS3, ACTA2, ACTB, ACTG1, ACTN1, ACTN4, ACTR10, ACTR1A, ACTR1B, ACTR2, ACTR3, ACY1, ACYP2, ADA, ADAR, ADCY6, ADD1, ADD2, ADD3, ADH5, ADIPOQ, ADIRF, ADISSP, ADK, ADPRS, ADRM1, ADSL, ADSS1, ADSS2, AFG3L2, AFM, AGFG1, AGFG2, AGL, AGPAT2, AGPAT3, AGPS, AHCY, AHCYL1, AHNAK, AHSA1, AIFM1, AIFM2, AIMP1, AIMP2, AIP, AK1, AK2, AK3, AK4, AKAP12, AKR1A1, AKR1B1, AKR1C1, AKR1C2, AKR1C3, AKR7A2, AKT2, ALAD, ALB, ALDH16A1, ALDH18A1, ALDH1A1, ALDH1L1, ALDH1L2, ALDH2, ALDH3A2, ALDH4A1, ALDH5A1, ALDH6A1, ALDH7A1, ALDH8A1, ALDOA, ALDOC, ALYREF, AMBP, ANK1, ANK2, ANKFY1, ANO10, ANO6, ANP32A, ANP32B, ANP32E, ANPEP, ANXA1, ANXA11, ANXA2, ANXA3, ANXA5, ANXA6, ANXA7, AOC3, AP1B1, AP1G1, AP1M1, AP1S2, AP2A1, AP2A2, AP2B1, AP2M1, AP2S1, AP3B1, AP3D1, APBB1IP, APCS, APEH, APEX1, API5, APIP, APMAP, APOA1, APOA2, APOB, APOC1, APOC3, APOD, APOE, APOH, APOL1, APOL2, APOO, APOOL, APRT, AQP1, AQP7, ARCN1, ARF1, ARF3, ARF4, ARF5, ARF6, ARFGAP2, ARG1, ARHGAP1, ARHGAP17, ARHGDIA, ARHGDIB, ARHGEF2, ARHGEF7, ARIH1, ARL1, ARL2, ARL3, ARL6IP1, ARL6IP5, ARL8B, ARMC1, ARPC1A, ARPC1B, ARPC2, ARPC3, ARPC4, ARPC5, ARPC5L, ARRB1, ARSA, ASAH1, ASL, ASPA, ASPH, ASPN, ASS1, ATAD1, ATAD3A, ATG3, ATIC, ATL3, ATOX1, ATP13A1, ATP1A1, ATP1B3, ATP2A1, ATP2A2, ATP5F1A, ATP5F1B, ATP5F1C, ATP5F1D, ATP5F1E, ATP5IF1, ATP5ME, ATP5MF, ATP5MG, ATP5MJ, ATP5PB, ATP5PD, ATP5PO, ATP6AP1, ATP6V0A1, ATP6V0D1, ATP6V1A, ATP6V1B2, ATP6V1C1, ATP6V1D, ATP6V1E1, ATP6V1G1, ATP6V1H, ATPAF2, ATRN, ATXN2, ATXN2L, AUH, AZGP1, BABAM1, BAG3, BCAM, BCAP29, BCAP31, BCAT2, BCKDHA, BCKDHB, BCL2L13, BCS1L, BDH2, BGN, BIN1, BKGD, BLMH, BLOC1S1, BLVRA, BLVRB, BPGM, BPHL, BPI, BPNT1, BPNT2, BSG, BST1, BST2, BTD, BTF3L4, BTNL9, BZW1, C11orf58, C1QA, C1QB, C1QBP, C1QC, C1S, C3, C4A, C4BPA, C5, C6, C7, C8A, C8G, C8orf82, C9, CA1, CA2, CA3, CA4, CAB39, CACNA2D1, CACYBP, CALB2, CALD1, CALR, CALU, CAMK1, CAMK2B, CAMK2D, CAMP, CAND1, CANX, CAP1, CAP2, CAPG, CAPN1, CAPN2, CAPNS1, CAPRIN1, CAPZA1, CAPZA2, CAPZB, CARHSP1, CASP14, CAST, CAT, CAV2, CAVIN1, CAVIN2, CAVIN3, CBR1, CBR3, CBR4, CBX3, CCAR1, CCAR2, CCDC22, CCDC47, CCDC50, CCDC51, CCDC6, CCS, CCT2, CCT3, CCT4, CCT5, CCT6A, CCT7, CCT8, CD109, CD14, CD151, CD163, CD248, CD2AP, CD34, CD36, CD44, CD46, CD47, CD59, CD5L, CD74, CD81, CD9, CDC37, CDC42, CDC42BPB, CDC42EP4, CDH13, CDH5, CDIPT, CDK5RAP3, CDKN2C, CDV3, CES1, CETN2, CFHR1, CFI, CFL1, CFL2, CHCHD2, CHCHD3, CHID1, CHMP1A, CHMP1B, CHMP2A, CHMP2B, CHMP4A, CHMP5, CHMP6, CHP1, CIAPIN1, CIRBP, CISD1, CISD2, CKAP4, CKAP5, CKB, CKM, CKMT2, CLC, CLEC3B, CLEC4M, CLIC4, CLINT1, CLIP1, CLMN, CLPB, CLPP, CLPTM1, CLTA, CLTB, CLTC, CLU, CLUH, CLYBL, CMBL, CNBP, CNDP2, CNN1, CNN2, CNN3, CNOT12, CNP, CNPY2, CNRIP1, COA3, COA6, COASY, COBLL1, COL14A1, COL15A1, COL18A1, COL1A1, COL1A2, COL3A1, COL4A1, COL5A1, COL6A1, COL6A2, COL6A3, COL6A6, COLGALT1, COMMD10, COMT, COPA, COPB1, COPB2, COPE, COPG1, COPG2, COPS2, COPS3, COPS4, COPS5, COPS6, COPS7A, COPS8, COPZ1, COPZ2, COQ3, COQ5, COQ6, COQ7, COQ8A, COQ9, CORO1A, CORO1B, CORO1C, COTL1, COX4I1, COX5A, COX5B, COX6A1, COX6B1, COX6C, COX7A1, COX7A2, COX7A2L, COX7C, COXFA4, CPM, CPN2, CPNE1, CPNE3, CPOX, CPPED1, CPQ, CPSF6, CPSF7, CPT1B, CPT2, CRABP2, CRAT, CRELD1, CRIP2, CRISP3, CRK, CRKL, CRTAP, CRYAB, CRYL1, CRYZ, CS, CSAD, CSDE1, CSE1L, CSK, CSPG4, CSRP1, CSRP2, CSRP3, CST3, CSTA, CSTB, CTBP1, CTNNA1, CTNND1, CTPS1, CTSA, CTSB, CTSC, CTSD, CTSG, CTSL, CTSS, CTSZ, CTTN, CUL1, CUL2, CUL3, CUL5, CYB5A, CYB5B, CYB5R1, CYB5R3, CYBA, CYBB, CYBRD1, CYC1, CYCS, CYFIP1, CYRIB, CZIB, DAAM1, DAB2, DAD1, DAG1, DAP3, DARS1, DARS2, DBI, DBN1, DBNL, DCD, DCN, DCPH1, DCPS, DCTN1, DCTN2, DCTN3, DCUN1D1, DCXR, DDAH1, DDB1, DDHD2, DDI2, DDOST, DDRGK1, DDX1, DDX19A, DDX3X, DDX5, DDX6, DECR1, DEFA3, DEK, DENR, DERA, DES, DFFA, DGAT1, DGLUCY, DHCR24, DHCR7, DHODH, DHRS4, DHRS7, DHRS7B, DHTKD1, DHX15, DHX9, DIABLO, DIAPH1, DLAT, DLD, DLGAP4, DLST, DMTN, DNAJA2, DNAJB1, DNAJB11, DNAJB2, DNAJC11, DNAJC13, DNAJC3, DNAJC8, DNM1L, DNM2, DNPH1, DOCK11, DPM1, DPP3, DPP4, DPP7, DPT, DPYSL2, DPYSL3, DPYSL4, DRG1, DRG2, DSC1, DSG1, DSP, DSTN, DTD1, DTYMK, DUSP23, DUSP3, DYNC1H1, DYNC1I2, DYNC1LI1, DYNC1LI2, DYNLL1, DYNLRB1, DYSF, ECE1, ECH1, ECHDC1, ECHDC2, ECHDC3, ECHS1, ECI1, ECI2, EDF1, EEA1, EEF1A1, EEF1B2, EEF1G, EEF2, EFEMP1, EFHD2, EFNB1, EGFR, EHBP1, EHD1, EHD2, EHD4, EHHADH, EIF1, EIF1AX, EIF1B, EIF2A, EIF2B1, EIF2B2, EIF2S1, EIF2S2, EIF2S3, EIF3A, EIF3B, EIF3C, EIF3E, EIF3G, EIF3H, EIF3I, EIF3J, EIF3K, EIF3L, EIF3M, EIF4A1, EIF4A2, EIF4A3, EIF4B, EIF4E, EIF4G1, EIF4H, EIF5, EIF5A, ELAVL1, ELOB, ELOC, ELOVL5, EMC1, EMC2, EMC3, EMD, EML1, EML2, EML4, ENAH, ENDOD1, ENO1, ENO2, ENO3, EPB41, EPB41L1, EPB41L2, EPB41L3, EPB42, EPDR1, EPHX1, EPHX2, EPN1, EPRS1, EPS15, EPS15L1, EPS8, ERAP1, ERC1, ERGIC1, ERH, ERLIN2, ERO1A, ERP29, ERP44, ESD, ESYT1, ETF1, ETFA, ETFB, ETFDH, ETHE1, EVL, EWSR1, EXOC1, EXOC5, EXOC8, EZR, F11R, F12, F2, FABP3, FABP4, FABP5, FADS2, FAF2, FAH, FAHD1, FAHD2A, FAM114A2, FAM120A, FAM162A, FARSA, FARSB, FASN, FBLN1, FBLN2, FBN1, FBP1, FBP2, FCGRT, FDPS, FDXR, FECH, FERMT2, FERMT3, FGA, FGB, FGG, FH, FHL1, FHL2, FIS1, FKBP10, FKBP1A, FKBP2, FKBP3, FKBP4, FKBP5, FKBP8, FKBP9, FLAD1, FLG, FLG2, FLNA, FLNB, FLNC, FLOT2, FMOD, FN1, FN3K, FN3KRP, FNTA, FOLR2, FSCN1, FSTL1, FTH1, FTL, FUBP1, FUNDC2, FUS, FYCO1, G3BP1, G3BP2, G6PD, GAA, GALK1, GALM, GALNT2, GALT, GANAB, GAPDH, GARS1, GATD3, GBA1, GBE1, GBF1, GBP1, GBP2, GCDH, GCLC, GCN1, GCSH, GDI1, GDI2, GET3, GFM1, GFPT1, GGCT, GGH, GGT5, GHITM, GIMAP1, GIMAP4, GIPC1, GJA1, GK, GLG1, GLIPR2, GLO1, GLOD4, GLRX, GLRX3, GLS, GLUD1, GLUL, GLYAT, GM2A, GMFB, GMFG, GMPPB, GMPR2, GMPS, GNA11, GNA13, GNAI1, GNAI2, GNAI3, GNAQ, GNAS, GNB1, GNB2, GNB4, GNG12, GNG2, GNPDA1, GNPDA2, GNS, GOLGA3, GOLGB1, GORASP2, GOT1, GOT2, GP1BB, GPAM, GPD1, GPD1L, GPD2, GPHN, GPI, GPNMB, GPS1, GPT, GPT2, GPX1, GPX3, GPX4, GPX8, GRB2, GRHPR, GRN, GRPEL1, GSK3A, GSN, GSPT1, GSR, GSS, GSTK1, GSTM2, GSTM3, GSTO1, GSTP1, GTF2I, GUK1, GYG1, GYG2, GYS1, H1-0, H1-10, H1-2, H1-3, H1-4, H1-5, H2AC25, H2AC6, H2AX, H2AZ1, H2AZ2, H2BC13, H2BC14, H2BC15, H2BC17, H2BC18, H2BC21, H2BC3, H2BC5, H2BC9, H6PD, HACD2, HACD3, HACL2, HADH, HADHA, HADHB, HAGH, HARS1, HBB, HBD, HBG2, HBS1L, HCAR2, HCCS, HCFC1, HCLS1, HDDC2, HDGF, HDGFL3, HDHD2, HDHD3, HDHD5, HDLBP, HEBP1, HEBP2, HEPACAM, HEXA, HGS, HIBADH, HIBCH, HINT1, HINT2, HK1, HK2, HLA-A, HLA-DRB5, HM13, HMGA1, HMGB1, HMGB2, HMGCL, HMGCS1, HMGN1, HMGN2, HMOX1, HNMT, HNRNPA0, HNRNPA1, HNRNPA2B1, HNRNPA3, HNRNPC, HNRNPD, HNRNPDL, HNRNPF, HNRNPH1, HNRNPH3, HNRNPK, HNRNPL, HNRNPM, HNRNPR, HNRNPU, HNRNPUL1, HNRNPUL2, HP, HP1BP3, HPRT1, HPX, HRG, HRNR, HSD11B1, HSD17B10, HSD17B12, HSD17B4, HSDL2, HSP90AA1, HSP90AB1, HSP90B1, HSPA12A, HSPA12B, HSPA2, HSPA4, HSPA5, HSPA8, HSPA9, HSPB1, HSPB6, HSPD1, HSPE1, HSPG2, HSPH1, HTATSF1, HTRA2, HUWE1, HYI, IAH1, IARS1, IARS2, IBA57, IDE, IDH1, IDH2, IDH3A, IDH3B, IDH3G, IFI16, IFI30, IGF2BP2, IGF2R, IGFBP7, IGLL5, IKBIP, IL16, ILF2, ILF3, ILK, IMMT, IMPA1, IMPDH2, INF2, INPP5K, IPO5, IPO7, IQGAP1, ISOC1, ISOC2, ITGA1, ITGA2B, ITGA5, ITGA6, ITGA7, ITGAM, ITGAV, ITGB1, ITGB3, ITIH1, ITIH2, ITIH4, ITPA, ITSN1, IVD, JAK1, JCHAIN, JUP, KANK2, KARS1, KCTD12, KDSR, KHDRBS1, KHSRP, KIF5B, KLC1, KLC4, KNG1, KPNA4, KPNB1, KPRP, KRT1, KRT10, KRT13, KRT14, KRT16, KRT17, KRT2, KRT3, KRT5, KRT6A, KRT6B, KRT73, KRT77, KRT78, KRT79, KRT80, KRT81, KRT83, KRT86, KRT9, KTN1, KYAT3, L2HGDH, L3HYPDH, LACTB, LACTB2, LAMA4, LAMB1, LAMB2, LAMC1, LAMP1, LAMP2, LAMTOR1, LAMTOR2, LAMTOR3, LANCL1, LANCL2, LAP3, LARS1, LASP1, LCMT1, LCN1, LCN2, LCP1, LDHA, LDHB, LDHD, LEMD2, LETM1, LETMD1, LGALS1, LGALS3, LGALS3BP, LIMA1, LIMCH1, LIMS1, LIMS2, LIN7C, LIPA, LIPE, LMAN1, LMAN2, LMCD1, LMNA, LMNB1, LMNB2, LMOD1, LNPEP, LNPK, LONP1, LPCAT3, LPL, LPP, LRG1, LRP1, LRPAP1, LRPPRC, LRRC47, LRRC59, LSS, LTA4H, LTF, LUC7L2, LUM, LXN, LYPLA1, LYPLAL1, LYRM7, LYZ, LZIC, M6PR, MACF1, MACROD1, MACROH2A1, MAGT1, MAIP1, MAN2B1, MANF, MAOA, MAOB, MAP1A, MAP1B, MAP1S, MAP2K1, MAP2K2, MAP2K3, MAP2K6, MAP4, MAPK1, MAPK3, MAPRE1, MAPRE2, MARCKS, MARS1, MAT2A, MAVS, MB, MBNL1, MCAM, MCCC1, MCCC2, MCEE, MCTS1, MDH1, MDH2, ME1, ME2, ME3, MECR, MESD, METAP2, MFAP4, MFN2, MGLL, MGST1, MGST2, MGST3, MIA2, MIA3, MICOS13, MIX23, MLEC, MLYCD, MMAA, MMAB, MME, MMUT, MOB1A, MOB1B, MOCS1, MOGS, MPC2, MPO, MPP1, MPST, MRAS, MRC1, MRC2, MRPL11, MRPL12, MRPL15, MRPL3, MRPL4, MRPL44, MRPL46, MRPL47, MRPL50, MRPS11, MRPS15, MRPS17, MRPS22, MRPS23, MRPS27, MRPS31, MRPS33, MRPS35, MRPS6, MRPS7, MRPS9, MSN, MSRA, MT1G, MT1X, MT2A, MTAP, MTARC1, MTARC2, MTCH1, MTCH2, MTDH, MTFR1L, MTIF2, MTPN, MTX1, MTX2, MVD, MVK, MVP, MYADM, MYDGF, MYH10, MYH14, MYH2, MYH7, MYH9, MYL1, MYL11, MYL12A, MYL12B, MYL3, MYL6, MYL9, MYLK, MYO1C, MYOF, NACA, NADK2, NAGK, NAGLU, NAMPT, NANS, NAP1L1, NAPA, NAPG, NARS1, NAXE, NCEH1, NCK1, NCKAP1, NCLN, NCSTN, NDRG1, NDRG2, NDUFA11, NDUFA12, NDUFA13, NDUFA2, NDUFA5, NDUFA8, NDUFA9, NDUFAB1, NDUFAF2, NDUFAF4, NDUFB1, NDUFB10, NDUFB11, NDUFB3, NDUFB4, NDUFB5, NDUFB6, NDUFB7, NDUFB8, NDUFB9, NDUFC2, NDUFS1, NDUFS2, NDUFS3, NDUFS4, NDUFS5, NDUFS6, NDUFS7, NDUFS8, NDUFV1, NDUFV2, NEDD8, NEGR1, NEK9, NES, NFIC, NFKB1, NFS1, NFU1, NHERF1, NHLRC2, NIBAN1, NID1, NID2, NIF3L1, NIPSNAP2, NIPSNAP3A, NIPSNAP3B, NIT1, NIT2, NLN, NLRX1, NME1, NME3, NMT1, NNMT, NNT, NOLC1, NONO, NOTCH2, NPC2, NPEPPS, NPLOC4, NPM1, NPTN, NQO1, NQO2, NRAS, NRGN, NRP1, NSDHL, NSFL1C, NSUN2, NT5C, NT5DC1, NT5E, NUBPL, NUCB1, NUCB2, NUCKS1, NUCLEOLIN, NUDC, NUDCD3, NUDT5, NUMA1, NUP214, NUP93, NUP98, NUTF2, OAT, OCIAD1, OGDH, OGN, OLA1, OLFML1, OPA1, OPLAH, OPTN, ORM2, OS9, OSBP, OSBPL8, OSTF1, OTUB1, OXCT1, OXSM, OXSR1, P3H1, P4HA1, P4HA2, P4HB, PA2G4, PABPC1, PABPC4, PACSIN2, PAFAH1B1, PAFAH1B2, PAICS, PAK2, PALM, PALMD, PALS2, PARP1, PARVA, PARVB, PBDC1, PBXIP1, PC, PCBD1, PCBP1, PCBP2, PCCA, PCCB, PCK1, PCK2, PCMT1, PCOLCE, PCYOX1, PCYT2, PDAP1, PDCD4, PDCD5, PDCD6, PDCD6IP, PDE3B, PDHA1, PDHB, PDHX, PDIA3, PDIA4, PDIA5, PDIA6, PDK1, PDK2, PDLIM1, PDLIM2, PDLIM3, PDLIM5, PDLIM7, PDXK, PEA15, PEBP1, PECR, PEPD, PEX14, PFAS, PFDN2, PFDN4, PFDN5, PFKL, PFKM, PFKP, PFN1, PGAM1, PGAM2, PGD, PGK1, PGK2, PGLS, PGLYRP2, PGM1, PGM2, PGM3, PGM5, PGP, PGRMC1, PGRMC2, PHB1, PHB2, PHGDH, PHLDB1, PHPT1, PICALM, PIN1, PIP4K2A, PITHD1, PITPNA, PITPNB, PITRM1, PKM, PLAA, PLAAT3, PLBD2, PLCD1, PLCH1, PLEC, PLEK, PLEKHO2, PLG, PLGRKT, PLIN1, PLIN3, PLIN4, PLOD1, PLOD2, PLOD3, PLPP3, PLS3, PLTP, PLVAP, PLXDC2, PML, PMM2, PMPCA, PMPCB, PMVK, PNP, PNPLA2, PNPO, PNPT1, PODXL, POFUT1, POGLUT1, POGLUT3, POLDIP2, PON1, POSTN, PPA1, PPA2, PPBP, PPCS, PPIA, PPIB, PPIC, PPIF, PPIH, PPIL1, PPIL3, PPL, PPM1A, PPM1B, PPM1F, PPM1G, PPP1CA, PPP1R12A, PPP1R7, PPP2CA, PPP2CB, PPP2R1A, PPP2R2A, PPP2R5A, PPP2R5D, PPP3CA, PPP3R1, PPP5C, PPP6C, PPT1, PRAF2, PRCP, PRDX1, PRDX2, PRDX3, PRDX4, PRDX5, PRDX6, PREB, PRELP, PREP, PRKAA1, PRKACA, PRKACB, PRKAG1, PRKAR1A, PRKAR2A, PRKAR2B, PRKCD, PRKCSH, PRKDC, PRMT5, PRNP, PROS1, PRPS1, PRPS2, PRPSAP2, PRRC1, PRXL2A, PSAP, PSAT1, PSIP1, PSMA1, PSMA3, PSMA4, PSMA5, PSMA6, PSMA7, PSMB1, PSMB10, PSMB2, PSMB4, PSMB5, PSMB6, PSMB7, PSMC1, PSMC2, PSMC3, PSMC5, PSMC6, PSMD1, PSMD10, PSMD11, PSMD12, PSMD13, PSMD14, PSMD2, PSMD3, PSMD4, PSMD5, PSMD6, PSMD7, PSMD8, PSMD9, PSME1, PSME2, PSME3, PSMF1, PTBP1, PTCD3, PTER, PTGES2, PTGES3, PTGIS, PTGR1, PTGR3, PTMA, PTMS, PTP4A2, PTPA, PTPN1, PTPN23, PTPN6, PTRHD1, PURA, PURB, PXN, PYCARD, PYGB, PYGL, PYGM, QARS1, QDPR, QNG1, QPRT, RAB10, RAB11B, RAB13, RAB14, RAB18, RAB1A, RAB1B, RAB21, RAB22A, RAB23, RAB2A, RAB35, RAB3GAP2, RAB5A, RAB5B, RAB5C, RAB6A, RAB7A, RAB8A, RAB9A, RABEP1, RABGGTA, RAC1, RAC2, RACK1, RAD23A, RAD23B, RALA, RALB, RALY, RAN, RANBP1, RANBP2, RANGAP1, RAP1A, RAP1B, RAP1GDS1, RAP2B, RARRES2, RARS1, RASIP1, RBBP7, RBM14, RBM39, RBMS1, RBMS2, RBMX, RBP4, RBP7, RCN1, RCN2, RCN3, RDH11, RDH14, RDH5, RDX, RECQL, REEP5, REEP6, RETSAT, RFTN1, RHD, RHEB, RHOA, RHOG, RHOT2, RIDA, RMDN1, RMDN3, RNPEP, RO60, ROCK2, RPA1, RPIA, RPL10, RPL10A, RPL11, RPL12, RPL13, RPL13A, RPL14, RPL15, RPL18, RPL18A, RPL19, RPL21, RPL22, RPL23, RPL23A, RPL24, RPL26, RPL27, RPL27A, RPL28, RPL29, RPL3, RPL30, RPL31, RPL32, RPL34, RPL35, RPL35A, RPL36, RPL36A, RPL37, RPL37A, RPL38, RPL4, RPL5, RPL6, RPL7, RPL8, RPL9, RPLP0, RPLP1, RPLP2, RPN1, RPN2, RPS10, RPS11, RPS12, RPS13, RPS14, RPS15, RPS15A, RPS16, RPS19, RPS2, RPS20, RPS21, RPS23, RPS24, RPS26, RPS27, RPS28, RPS3, RPS3A, RPS4X, RPS5, RPS6, RPS7, RPS8, RPSA, RRAGA, RRAGC, RRAS, RRAS2, RRBP1, RSU1, RTCB, RTN3, RTN4, RTN4IP1, RTRAF, RUFY1, RUVBL1, RUVBL2, S100A1, S100A10, S100A11, S100A12, S100A13, S100A16, S100A4, S100A6, S100A7, S100A8, S100A9, SAA4, SACM1L, SAE1, SAMHD1, SAMM50, SAR1A, SAR1B, SARS1, SARS2, SART3, SBDS, SBSN, SCAMP2, SCAMP4, SCARB1, SCARB2, SCCPDH, SCD, SCFD1, SCIN, SCO1, SCP2, SCPEP1, SCRN1, SCRN2, SDC2, SDCBP, SDF2, SDHA, SDHB, SDHC, SEC11A, SEC13, SEC23A, SEC23IP, SEC24C, SEC31A, SEC61A1, SEC61B, SEC62, SEC63, SEL1L, SELENBP1, SELENOF, SEMG1, SEMG2, SEPHS1, SEPTIN10, SEPTIN11, SEPTIN2, SEPTIN9, SERBP1, SERPINA1, SERPINA4, SERPINA5, SERPINA7, SERPINB1, SERPINB12, SERPINB3, SERPINB6, SERPINB9, SERPINC1, SERPIND1, SERPINF1, SERPINF2, SERPING1, SERPINH1, SET, SETD7, SF1, SF3A1, SF3A3, SF3B1, SF3B3, SF3B6, SFPQ, SFXN1, SFXN3, SGCB, SGCD, SGCE, SGCG, SGPL1, SGTA, SH3BGRL, SH3BGRL3, SH3GL1, SH3GLB1, SH3KBP1, SHMT1, SHMT2, SIAE, SIGMAR1, SIRPA, SIRPB1, SIRT2, SIRT3, SKIC8, SKP1, SLC16A7, SLC1A3, SLC1A5, SLC25A1, SLC25A10, SLC25A11, SLC25A12, SLC25A13, SLC25A20, SLC25A22, SLC25A24, SLC25A3, SLC25A4, SLC25A5, SLC25A51, SLC25A52, SLC25A6, SLC27A1, SLC2A1, SLC2A4, SLC3A2, SLC4A1, SLFN5, SLIRP, SLK, SLMAP, SMARCC2, SMS, SNAP23, SNCA, SNCG, SND1, SNF8, SNRPA, SNRPB, SNRPB2, SNRPC, SNRPD1, SNRPD2, SNRPD3, SNRPE, SNRPG, SNRPN, SNX1, SNX18, SNX2, SNX3, SNX5, SNX9, SOD1, SOD3, SORBS1, SORBS2, SORD, SORT1, SPAG9, SPARC, SPCS2, SPR, SPRYD4, SPTA1, SPTAN1, SPTB, SPTBN1, SPTLC1, SQOR, SRI, SRM, SRP14, SRP54, SRP72, SRPRA, SRPRB, SRRM2, SRRT, SRSF1, SRSF2, SRSF3, SRSF4, SRSF5, SRSF7, SSB, SSR1, SSR3, SSR4, ST13, STAT1, STAT3, STAT5A, STAU1, STBD1, STEAP4, STIM1, STIP1, STK10, STK39, STMN1, STOM, STOML2, STRAP, STT3A, STT3B, STUB1, STX11, STX12, STX7, STX8, STXBP1, STXBP3, SUB1, SUCLA2, SUCLG1, SUCLG2, SUGT1, SULT1A1, SUMO2, SUMO3, SUN2, SUOX, SV2A, SWAP70, SYAP1, SYNCRIP, SYNJ2BP, SYNPO, SYNPO2, TAGLN, TAGLN2, TALDO1, TARS1, TATDN1, TAX1BP3, TBC1D4, TBCA, TBCB, TCEA1, TCOF1, TCP1, TECR, TES, TF, TFAM, TFG, TFRC, TG, TGFBI, TGM2, TGM3, THBS1, THEM6, THRAP3, THY1, THYN1, TIMM13, TIMM21, TIMM44, TIMM50, TIMM9, TIMMDC1, TIPRL, TJP2, TK2, TKFC, TKT, TLN1, TLN2, TM7SF2, TM9SF2, TMA7, TMBIM1, TMED1, TMED10, TMED2, TMED5, TMED9, TMEM109, TMEM120A, TMEM135, TMEM164, TMEM179B, TMEM205, TMEM33, TMEM43, TMLHE, TMOD1, TMOD3, TMPO, TMT1A, TMX1, TMX2, TMX3, TNC, TNNI2, TNNT3, TNPO1, TNS1, TNXB, TOLLIP, TOM1, TOMM20, TOMM22, TOMM40, TOMM70, TOR1A, TOR1AIP1, TOR1AIP2, TP53I3, TP53RK, TPD52L2, TPI1, TPM1, TPM2, TPM3, TPM4, TPP1, TPP2, TPPP3, TPR, TPSAB1, TPT1, TRAP1, TRAPPC3, TRARG1, TRIM25, TRIM28, TRIOBP, TRMT10C, TRMT112, TSFM, TSG101, TSLIG3B, TSN, TSNAX, TSPO, TST, TTLL12, TTR, TUBA1A, TUBA1C, TUBA4A, TUBB2A, TUBB4B, TUBB6, TWF1, TWF2, TXN, TXN2, TXNDC17, TXNDC5, TXNL1, TXNRD1, TXNRD2, TYMP, U2AF2, UAP1, UBA1, UBA2, UBA3, UBA6, UBA7, UBAP2L, UBE2I, UBE2K, UBE2L3, UBE2M, UBE2N, UBE2V1, UBQLN1, UBR4, UBXN1, UCHL1, UCHL5, UCP1, UFD1, UFL1, UFM1, UFSP2, UGDH, UGGT1, UGP2, UNC45A, UPF1, UQCC1, UQCC2, UQCR10, UQCRB, UQCRC1, UQCRC2, UQCRFS1, UQCRH, UQCRQ, UROD, USO1, USP14, USP15, USP24, USP47, USP5, USP7, USP9X, UTRN, VAC14, VAMP2, VAMP3, VAMP5, VAPA, VAPB, VASP, VAT1, VBP1, VCAN, VCL, VCP, VDAC1, VDAC2, VDAC3, VIM, VKORC1, VKORC1L1, VPS13C, VPS16, VPS26A, VPS29, VPS35, VPS4A, VPS4B, VTA1, VTN, VWA8, VWF, WARS1, WASF2, WBP2, WDR1, WFS1, WNK1, XPNPEP1, XPO1, XRCC5, XRCC6, YAP1, YARS1, YARS2, YBX1, YBX3, YES1, YKT6, YTHDF3, YWHAB, YWHAG, YWHAH, YWHAQ, YWHAZ, ZMPSTE24, ZNF207, ZNF648, ZYX
Column: srep30030-s2.xls-Quantification-Unnamed_16
Caption: Supplementary Table S2

Paper: PMC4945940 (part 1 of 3)
